Paper: PMC4261203
Source: Rummagene, which extracts columns of genes from supplementary tables. Genes are given as human symbols even where the study used another organism, and not in the table's order.

Column: ijbsv10p1193.nxml--Unnamed_1
Caption: SIRT**1**  SIRT1 interacting proteinsGene symbolCDC7CHK1FEN1HBO1MCM3MCM5MCM7MCM10MRE11ANBS1PARP1POLD1RECQL4SMC3TOPBP1P53
Genes (15): TP53, TOPBP1, MCM10, POLD1, CDC7, MCM5, RECQL4, PARP1, FEN1, MCM7, MRE11, MCM3, CHEK1, KAT7, SMC3
